Paper: PMC13707059
Gene lists read by software from the paper's tables and supplementary files (Rummagene). Names were converted to human gene symbols, whatever the organism studied; row order is not kept.

Column: v1.xml-Table_1-Gene
Genes (12): APAF1, BAD, BAK1, BAX, BCL2, BCL2L1, CASP12, CASP2, CASP3, CASP9, GAPDH, TP53

Column: v1.xml-Table_2-Gene
Genes (11): APAF1, BAD, BAK1, BAX, BCL2, BCL2L1, CASP12, CASP2, CASP3, CASP9, TP53
